Source: Rummagene, which extracts columns of genes from supplementary tables. Genes are given as human symbols even where the study used another organism, and not in the table's order.

Genes (16): BCL3, BRCA1, DUSP1, HMBS, IGF2, LAMA2, PCNA, PERP, PIK3R1, PRKAR1B, PTPN4, RPS18, SPP1, STK17A, TBP, VAV2
Column: cam40002-0836-SD5.docx-0-Gene
Caption: Poorly differentiated cervical squamous carcinoma had a sheeted appearance with hardly any stroma visible (**Fig. S1**)

Genes (269): A2M, ABCG2, ABHD3, ACADVL, ACTA2, ADGRA2, AEBP1, AFDN, AKAP13, AKR1C3, ALOX12, ALPP, ANGPTL2, ANXA3, APLP2, APOB, APOD, APOL1, APOL2, APP, ARHGAP10, ASPN, BAG2, BBOX1, BBS4, BLM, BRD3, BST2, BUB1, BUB1B, C1QTNF7, CACNB2, CALD1, CAV2, CAVIN1, CAVIN2, CCNA1, CCNA2, CCNB1, CCNB2, CCND2, CCNF, CD34, CDC25C, CDC6, CDH13, CDH3, CDKN2A, CDT1, CENPA, CENPF, CENPN, CFLAR, CHRD, CKB, CKS1B, CNN1, CNTNAP2, COL17A1, COL1A1, COL1A2, COL3A1, COL6A1, CRIP1, CRISP3, CRYAB, CRYL1, CSN1S1, CSTA, CTSB, CXCL12, CXCL14, CYYR1, DAAM2, DCN, DONSON, DPF3, DPT, DSG1, DUSP1, DUSP8, E2F7, ECT2, EDN3, EDNRA, EFNA1, EZH2, FAM107A, FANCA, FOLR3, GART, GLRX, GLTP, GPD2, GPX3, GRIA4, GTSE1, H2AZ2, HDLBP, HIF3A, HIP1, HLA-C, HLA-DQB1, HLA-DRB5, HOXA2, HPGD, HSP90AA1, HSPB2, IGF1, IGFBP4, IGFBP5, IGFBP6, IGL, IL16, IL18, IL1R2, IL1RN, ITGA3, IVL, JAM2, JUN, KIF2C, KIF4A, KLK13, KLK7, KRT1, KRT10, KRT13, KRT4, KRT7, LAMA2, LAMC2, LAMP2, LGI4, LGR5, LMO2, LYPD3, MAF, MAL, MCEE, MCM2, MCM4, MCM5, MCM6, MEIS1, MEMO1, METAP2, MGP, MMP2, MPPE1, MRC2, MSRB3, MYBL2, MYH11, MYL7, MYO1B, NCOA1, NDN, NDRG2, NDRG4, NEK2, NETO2, NFATC2IP, NR2F2, NRDC, NRP2, NSD2, NSG1, NUDT10, NUF2, NUSAP1, OIP5, OLFML3, OLR1, OSR2, PARP1, PAX8, PCNP, PDCD4, PDGFRA, PDGFRB, PECAM1, PELI1, PER1, PGM5, PI16, PIK3R1, PLAU, PLK1, PLN, PLPP3, PLSCR1, PMP22, POLQ, PPARD, PPL, PPP1R3C, PPP2R5C, PRC1, PRCP, PRICKLE1, PRRX1, PTGIS, PTHLH, PTPRZ1, PTTG1, RAMP1, RAPGEF3, RBPMS, RGS5, RHCG, RRAS, RYR2, S100A4, S100A9, SALL1, SELENOP, SERPINF1, SERPING1, SLC2A13, SLURP1, SNAI2, SNX24, SOCS2, SPA17, SPAG5, SPARCL1, SPINK5, SPP1, SPRR1A, SPRR1B, SPRR2A, SPRR2B, SPRR3, SULT2B1, SYN1, SYNPO2, TBC1D1, TCEAL4, TFPI2, TFR2, TFRC, TGFBR3, TGM3, THBS1, TIMELESS, TK1, TLE1, TMBIM1, TMPRSS11E, TMPRSS4, TNC, TNFRSF6B, TNS2, TNXB, TOP2A, TPX2, TRIP13, TROAP, TYMS, UBE2C, UBR1, UPK1B, UXS1, VGLL1, VIM, ZFHX4, ZFP36, ZWINT
Column: cam40002-0836-SD5.docx-1-Gene_Name
Caption: Poorly differentiated cervical squamous carcinoma had a sheeted appearance with hardly any stroma visible (**Fig. S1**)

Paper: PMC3892388
